Paper: PMC7305198
Gene lists read by software from the paper's tables and supplementary files (Rummagene). Names were converted to human gene symbols, whatever the organism studied; row order is not kept.

Column: 42003_2020_1039_MOESM4_ESM.xlsx-Dromedary_Genes-GeneID
Caption: tests based on the ratios of polymorphism to divergence within genes (homogeneity and Hudson–Kreitman–Aguadé tests**3**)  Supplementary Data 3
Genes (60): BDP1, CD55, SALL2, VPS13B, MYH14, SCN4A, CENPF, KIDINS220, ADAMTS20, ABCB11, TTC28, HIVEP1, GOLGB1, PTPN3, NOS1, MYO5A, PHACTR3, OSMR, TMEM192, SYNE1, HELZ2, CMYA5, HEATR1, CABIN1, INSC, FSIP2, UBA7, LRRC43, FBN2, PEAK1, MACF1, NEO1, RESF1, STAB1, L3MBTL4, PEPD, COL7A1, MTMR7, MMS19, TCF25, CYSLTR2, SELENBP1, IL12RB1, EXOC3, LRRN2, VILL, LRRC8B, KIAA1549L, TUBGCP6, NLRP1, BPTF, CCDC40, SSH2, DCLRE1A, CILP, ACSF3, ZBTB38, AKAP3, GTPBP1, CAMSAP1

Column: 42003_2020_1039_MOESM8_ESM.xlsx-Bactrian_PBS_Genes-Genes
Caption: using C. dromedarius as an outgroup. This test, known as the population branch statistic (PBS)4**7**  Supplementary Data 7
Genes (7): NLK, ESYT2, LUZP1, DYNC2I1, KDM1A, FBXL6, LACTBL1

Column: 42003_2020_1039_MOESM6_ESM.xlsx-Bactrian_Camel_Genes-Genes
Caption: [π] and high divergence [DXY]. For the former, we were able to examine 10,297 (**5**)  Supplementary Data 5
Genes (21): CRAMP1, PDPK1, ATP6V0C, ACBD4, HEXIM1, HEXIM2, TBC1D24, PRSS22, GFRA4, PLCD3, AMDHD2, KCTD5, ZG16B, PRSS27, CCNF, IFT140, NUFIP2, NMT1, ATRN, CRYBA1, DCAKD
